Paper: PMC10864342
Source: Rummagene, which extracts columns of genes from supplementary tables. Genes are given as human symbols even where the study used another organism, and not in the table's order.

Column: mmc2.xlsx-Table_S7-Supplementary_Table_7_PML-NB_proteins
Genes (124): VDAC2, PARK7, JUN, DNAJC11, RBX1, MAPK3, PCBP1, PLCG1, DCPS, TRIM25, CBX5, CBX3, SIN3A, NCOR1, ATRX, MRTO4, MAP2K4, UBE3A, WDR45B, AIMP2, PIN1, PML, CUL1, EIF3K, NDUFA2, HADHB, APEX1, SQSTM1, BRD4, UBE2I, RPA2, PKM, SP1, USP7, STAT2, PSME3, INTS7, UHRF1, SKP1, RUNX1, NFKB1, CBFB, FXR1, CDK2, MAD1L1, ATF7IP, BUB3, NIPSNAP2, EIF4E, MAPK1, SAP130, HDAC2, NACC1, MTOR, IFI16, SNRNP40, CHD4, XRCC1, TRIM28, LMNA, SUMO1, RBM8A, NF1, UBA2, EGFR, HNRNPU, WRNIP1, NBN, STAT3, ATP5MF, RANBP2, FHL3, NCOR2, TRIM22, HOMER3, NDUFS1, PSMA3, KPNA4, RPA1, RELA, STAT1, COLGALT1, TERF2IP, CCNT1, PLOD3, GRN, CDK9, RPL5, RFC4, TES, YAP1, UQCRQ, PHIP, RAD50, JAK1, NR3C1, USP11, FAS, TP53BP1, ACOT8, GOPC, MDC1, CTNNB1, HDAC1, DAPK3, VDAC3, POLR2E, RPL11, ASF1A, DAXX, SFXN3, FIP1L1, MORC3, PAWR, CBX1, TOLLIP, NPM1, WDR5, SH3GL1, RB1, NFKB2, TOMM20, SP100, TIMM23

Column: mmc2.xlsx-Table_S8-Supplementary_Table_8_Cajal_Body_proteins
Genes (86): KLC2, LSM4, SNRPA1, SCYL1, SNRPF, PLOD3, DRG1, FGF2, RPS6, CDK7, FXR2, PSMA1, RRP1B, DCPS, MFAP1, LARP7, ACTN4, FBL, KPNA3, COIL, SNU13, GTF2F1, KDM1A, VRK2, NOLC1, KYNU, TFCP2, NHP2, ANLN, SART3, GTF2H1, DNAJA3, SERBP1, PSME3, PREPL, APP, FXR1, SRPK2, POLR3C, NOP10, FRG1, CDC23, H4C1, SMG7, DKC1, VCP, LACTB2, CDC5L, DDX46, LSM2, LSG1, CSTF3, MKI67, HABP4, PDLIM5, RPP38, GAR1, MAD1L1, XPO1, NIF3L1, CHD4, ARMCX1, C1QBP, XRCC6, CDK2, CSNK2A2, TCAF1, VRK1, IFI16, ACTN1, ZPR1, FASN, BYSL, POLR2L, NFU1, DAXX, DDX42, SNX6, UBL5, DHX16, KIF23, PHAX, CHCHD1, XRCC5, RBM39, NXF1

Column: mmc2.xlsx-Table_S9-Supplementary_Table_9_PML-NB_phosphosites
Genes (131): FXR1, SMAD3, UHRF1, USP7, VDAC2, NCOR2, SP1, ZFYVE9, CHD3, TERF2IP, CBX1, ATF7IP, ATRX, SKI, BCL6, DAXX, MAPK1, VDAC3, RB1, MDC1, TRIM16, TBX2, TERF2, SF1, NCOA2, PLCG1, NF1, TRIM24, RELA, PCBP1, RBL2, ERCC6, MAP2K4, RUNX2, ARID3A, WRNIP1, NCOR1, KIF20A, GOPC, PATL1, NBN, HNRNPU, HDAC3, DAPK3, SP3, SQSTM1, SENP6, MRTO4, BRD8, KPNA4, SETDB1, YAP1, NFKB1, HOMER3, TRIM28, CDK1, DNM2, MTOR, NPM1, ZMYM2, JUN, PML, MAD1L1, CHD4, SIRT1, SMARCA4, RANBP2, RAD50, HDAC1, RBCK1, MYC, IER3, TRIM22, RUNX1, TP53, CBX3, TOPORS, MAPK3, SIN3A, N4BP1, SUZ12, LMNA, ATR, RNF123, SUMO1, DSN1, SP100, WDFY3, EHMT2, CREBBP, TBX3, STAT3, STAT1, SP110, BRCA1, HDAC7, MAPK11, KAT6A, FIP1L1, PKM, CSNK2B, CSNK1D, CASP8AP2, ATP5MF, CHFR, IFI16, PHIP, PLEKHA4, FAS, HTT, PSME3, EGFR, TRIM25, PIAS1, CTNNB1, XRCC1, HDAC2, SRF, EIF3K, BRD4, TOP2B, IKBKE, SAP130, TP53BP1, ATXN1, BUB3, EZH2, HMGXB4, SENP2, UBN1, SENP1

Column: mmc2.xlsx-Table_S10-Unnamed_23
Genes (103): GOLM2, AKAP12, EGLN1, IRF2BPL, DSP, PDCD6, ANXA1, DNAJC19, NID2, SLC31A1, TMPO, ESYT2, TSKU, ARMCX3, SDC4, RALB, TENM3, COPB2, NAGLU, ERRFI1, TSG101, EMD, ADAR, SOD2, WDR77, LUZP1, KCTD12, PAMR1, ARHGAP17, ANKLE2, CDC5L, C1orf198, ATP5MK, TGFBR2, YTHDF3, SMPD1, DDX42, CALD1, DOCK10, SLC27A4, FLNA, PLIN2, PDIA4, PCOLCE, PDIA5, NSF, TPM4, RPS4X, MAP1S, CTPS1, NMT1, CCM2, HSPD1, MCM2, VPS36, LMO7, PACSIN2, SNX33, USP14, AFAP1, CHD3, YWHAE, ICAM1, MAGED2, UQCRQ, KPNA6, STX7, NUMBL, HNRNPD, CTTNBP2NL, SNX3, WBP11, MYADM, H1-5, PMPCA, VTA1, KIAA1217, RPS29, HCFC1, PTK7, MYBBP1A, STAT3, PTGS2, MYL6, H1-4, ABI2, RAP1GDS1, GPRC5A, SFRP1, SLC30A9, FLNB, CC2D1A, HMGA2, NIBAN2, TMEM11, DAB2, MCM3, DST, PLAT, CEP170, LMNB1, HMGA1, ABLIM3

Column: mmc2.xlsx-Table_S10-Unnamed_26
Genes (106): CDC5L, HCFC1, EMD, ARHGAP17, STX7, PARVA, ZC3H4, WBP11, VDAC3, DST, KPNA6, NUP50, PCYT1A, C1orf198, DOCK10, GPRC5A, LUZP1, ARMCX3, SLC20A1, RRAS, YBX3, KCTD12, PDE5A, ABI2, AKAP12, RBM12, LMNB1, SLC4A1AP, PNPLA6, DNAJC19, VDAC2, SLC35B2, DDX42, TRPV2, RRP8, KIAA1217, LMO7, WDR77, NSUN2, CAVIN1, SEC31A, RAVER1, SPECC1, CALD1, PTPN1, PNKP, HSPD1, SLC4A7, DAB2, HNRNPD, DSP, PALLD, ICAM1, XIRP1, MAGED2, ESYT2, PDLIM1, MCM2, ERRFI1, NUCKS1, MCM3, SND1, MYADM, SMTN, AFAP1, NAB2, MAP1S, FLNA, MYBBP1A, H1-5, GOLM2, NIBAN2, TGFB1I1, EGLN1, IRF2BPL, CC2D1A, HMGA2, PDLIM5, CTTNBP2NL, ANKLE2, PLEC, ZEB1, PPP1R12A, NOL4L, U2AF2, SON, ABLIM3, ANXA1, FLNB, HMGA1, NCOR2, TWF1, TJP2, CTPS1, ADAR, H1-4, TNS1, NONO, CHD3, SP100, SYNPO2, CEP170, TMPO, VCL, CCM2, COPB2
